Paper: PMC13700703
Source: Rummagene, which extracts columns of genes from supplementary tables. Genes are given as human symbols even where the study used another organism, and not in the table's order.

Column: v1.xml-Table_1-Primer
Genes (13): HJV, TBCEL, TMPRSS9, ABCA1, IL1A, MT2A, CIB2, LPIN1, IL6, SPATC1L, DNAH1, CIART, TLR4

Column: v1.xml-Table_2-Samples; v1.xml-Table_3-ID
Genes (6): CUX2, GPR34, GPR174, CUX1, KRT3, P2RY10
